Paper: PMC13685676
Source: Rummagene, which extracts columns of genes from supplementary tables. Genes are given as human symbols even where the study used another organism, and not in the table's order.

Column: GPS3-39-e70062-s007.xlsx-Sheet1-Unnamed_1
Genes (155): SHARPIN NGFR PCDH11X BACE1 CASP3 PILRA C17orf107 CHAT TPBG ITSN2 TMEM132C BCL2 CYP2D6 PPP1R37 SCIMP CLNK PTK2B ARL17B RELN INPP5D NECTIN2 RORA MS4A4E SAP30L SERPINB1 NTRK2 MPO HMOX1 TNF BCAS3 BZW2 TP53INP1 MME PLD3 APOE FRMD4A KANSL1 NDUFAF7 CASS4 ZNF423 NCSTN SOD1 PIN1 MTHFR MTHFD1L HBEGF ECHDC3 UNC5C SOD2 ALPK2 SPI1 GLIS3 AGER IL34 TFAM APP RIN3 ANKRD55 CTNNA2 PHF14 CR1 TREML2 ZNF292 CNTNAP2 ABI3 MAOB KDM1B RBFOX1 VEGFA ADAMTS1 S100B IL6 MAPT ARC SPPL2A ADAM10 CHRNE GAPDH HFE F2 CDK5 VSNL1 FERMT2 ADAMTS4 TREM2 TMC5 LRRC37A ZCWPW1 SUCLG2 HLA-DRB5 APH1B LRP1 CELF1 HS3ST1 BIN1 PLAU SYNJ1 A2M PTGS2 LARS1 SPON1 PPARG CD33 BDNF PLCG2 PRKD3 ACE IQCK PSEN1 IDE CHRNA7 PDE7B BCHE PTPRG ADAM17 MS4A4A DSG2 CLU NOS3 TRIP4 GSK3B PRNP CST3 DHCR24 ACHE NKAIN3 MEF2C TGM6 CLMN NGF APOC1 IL33 PPARGC1A SORL1 GAB2 NME8 IGF1 CYP46A1 EPHA1 PSEN2 CD2AP TF HLA-DRB1 CACNA1G KAT8 ABCA7 ESR1 MS4A6E HESX1 MS4A6A PICALM MYO16 TOMM40 ZNF655 ACKR2

Column: GPS3-39-e70062-s021.xlsx-dementia_caseonly-Supplemental_table_6_Case-only_genes_carrying_rare_damaging_variants; GPS3-39-e70062-s021.xlsx-all_caseonly-GENE
Genes (113): RGS7BP ADGRL3 GET3 ATG101 GASK1B MAIP1 CFAP45 PCDHGB5 BUD23 CARMIL2 ADGRV1 LVRN PRKN CIART DISP3 PRR35 BAHCC1 CEP162 CCN5 CFAP221 MTCL1 LRRC74A ADGRF4 CEP131 FYB1 CATSPERE CPLANE2 RFLNA CCDC9B ELP1 CFAP69 RIOX2 WASHC5 PXYLP1 ARFGEF3 RUBCNL SEPTIN10 SAXO1 CFAP61 ZNF595 CEP83 CAVIN4 SRD5A2 RGPD1 GIMAP1-GIMAP5 CFAP46 RIPOR3 METTL13 MRM2 NR2E3 HEATR5A CIMAP2 MICOS10-NBL1 ADGRL2 NIBAN1 HACD4 ZNF875 SPPL2B FLACC1 TASOR2 TOMM70 SLC49A4 P3H3 SLC68A1 DIPK2A INKA2 DRC7 USF3 ADGRB2 ERBIN CRAMP1 CFAP100 ZGRF1 MTERF3 NRDC GRAMD2B DOP1B CFAP43 LTO1 OTULINL ADGRG6 GPAT3 CGAS CARMIL1 NECTIN4 SMIM29 REC114 LINS1 CRYBG1 CCN6 NSD3 PHF24 POGLUT2 SLF1 MTSS2 RIPOR2 NOP53 TMEM267 PUM3 TMEM94 CFAP300 PRMT9 SHLD1 SPART TCIM RETREG3 MAP3K20 HEXD EFL1 ADGRL1 ITPRID2 GATB ADGRE3

Column: GPS3-39-e70062-s021.xlsx-AD_caseonly-GENE
Genes (78): RIPOR3 ERBIN TMEM267 ZNF595 GET3 MTCL1 ADGRL1 ADGRL3 GIMAP1-GIMAP5 EFL1 PXYLP1 SAXO1 SEPTIN10 SMIM29 INKA2 CCN5 TASOR2 TMEM94 NRDC CFAP100 LRRC74A HACD4 SLC68A1 MAIP1 CARMIL1 CAVIN4 LVRN CFAP45 LTO1 WASHC5 ZNF875 ADGRG6 HEXD CFAP221 DISP3 BAHCC1 CFAP300 PRKN SLF1 CFAP43 CRYBG1 ADGRB2 SRD5A2 ARFGEF3 GASK1B RFLNA FLACC1 SPPL2B MTSS2 CEP162 ZGRF1 HEATR5A CRAMP1 ADGRF4 SLC49A4 CFAP46 MRM2 CIART GATB POGLUT2 NOP53 OTULINL ADGRV1 DRC7 GRAMD2B METTL13 ADGRE3 RIPOR2 CFAP69 USF3 TOMM70 PRR35 CATSPERE RGS7BP CEP131 RUBCNL CPLANE2 CEP83

Column: GPS3-39-e70062-s021.xlsx-dementia_caseonly_an_burdened-GENE
Genes (129): POGLUT2 RGPD1 SPATA12 CCN5 GRAMD2B CIMAP2 RUBCNL PLB1 KCNV2 SLC68A1 OTULINL ARFGEF3 CEP162 NIBAN1 PXYLP1 CFAP69 ELP1 SMIM29 DIPK2A RFLNA NR2E3 ADGRL3 TCIM ZGRF1 DDX50 GASK1B MTCL1 SPPL2B P3H3 EFL1 REC114 SPART CPLANE2 CFAP43 ADGRF4 CEP131 CFAP221 CFAP61 RIOX2 PCDHGB5 HACD4 RIPOR3 ADGRV1 PRICKLE2 NSD3 SHLD1 FYB1 CCN6 LRRC74A ATG101 MTSS2 C3 GATB USF3 MTERF3 DISP3 FAM120A HEXD ADGRB2 TMEM267 NOP53 PUM3 TRIM72 CFAP300 GPAT3 LVRN MAP3K20 CFAP45 CAVIN4 ADGRG6 CARMIL2 RIPOR2 INKA2 GDPGP1 ADGRE3 CRAMP1 ERBIN ADGRL1 CRYBG1 LTO1 PRAMEF17 SAXO1 CGAS PHF24 BUD23 PRMT9 CDH23 TOMM70 MRM2 TMEM94 NRDC CFAP100 LINS1 ZNF875 HEATR5A CEP83 WASHC5 ADGRL2 SRD5A2 MICOS10-NBL1 ZNF197 ITPRID2 TASOR2 PRKN GET3 SCRT2 CCDC9B CATSPERE RGS7BP CARMIL1 ZNF595 BAHCC1 SLC49A4 FLACC1 METTL13 RETREG3 SLF1 GIMAP1-GIMAP5 ELN CFAP46 ARHGAP18 DOP1B MAIP1 DRC7 HRNR CIART SEPTIN10 NECTIN4 PRR35

Column: GPS3-39-e70062-s021.xlsx-AD_caseonly_an_burdened-GENE
Genes (87): CEP131 CPLANE2 DISP3 CFAP45 ELN MAIP1 BAHCC1 CARMIL1 CRYBG1 INKA2 TOMM70 SRD5A2 ADGRG6 CEP162 LRRC74A ADGRL1 EFL1 GATB DRC7 NOP53 WASHC5 SLF1 GRAMD2B CIART MTCL1 NRDC CFAP43 ADGRV1 CFAP69 MTSS2 PRKN HEATR5A SPATA12 ARHGAP18 HEXD ADGRB2 SEPTIN10 GASK1B ADGRE3 ZGRF1 FAM120A STX2 CCN5 CEP83 CATSPERE ZNF875 PXYLP1 PRR35 RGS7BP SAXO1 CFAP100 SMIM29 TMEM94 CRAMP1 RIPOR2 PRAMEF17 ZNF595 CFAP221 GIMAP1-GIMAP5 SLC49A4 MRM2 FLACC1 RUBCNL RFLNA PLB1 USF3 CAVIN4 ERBIN ADGRF4 RIPOR3 CFAP46 CFAP300 OTULINL POGLUT2 SPPL2B TMEM267 HACD4 GET3 LTO1 ADGRL3 ARFGEF3 METTL13 LVRN KCNV2 SLC68A1 SCRT2 TASOR2

Column: GPS3-39-e70062-s021.xlsx-all_caseonly_an_burdened-GENE; GPS3-39-e70062-s013.xlsx-Hierarchy_evidence-Supplemental_table_17_Integrated_multi-level_evidence_scores_and_ranking_of_candidate_genes
Genes (130): DDX50 GASK1B GRAMD2B CFAP61 CIART CAVIN4 MRM2 CARMIL1 CFAP221 CRYBG1 LVRN PRICKLE2 ADGRE3 PRAMEF17 GIMAP1-GIMAP5 TRIM72 ARHGAP18 ADGRF4 MTSS2 OTULINL ADGRL1 ZGRF1 RETREG3 CDH23 INKA2 MTERF3 ELN ADGRG6 MAP3K20 SPART PLB1 SPATA12 RUBCNL SMIM29 DIPK2A NECTIN4 PCDHGB5 NSD3 CRAMP1 RGPD1 TOMM70 SCRT2 BUD23 CATSPERE ERBIN PUM3 WASHC5 GPAT3 LRRC74A KCNV2 ARFGEF3 NIBAN1 MTCL1 ATG101 RIPOR3 NRDC HEATR5A CEP162 TASOR2 CFAP300 FYB1 BAHCC1 ITPRID2 TMEM267 ELP1 HACD4 NOP53 GDPGP1 PRKN REC114 ADGRV1 ADGRL2 SHLD1 PXYLP1 RIOX2 TCIM CCN6 GATB CARMIL2 EFL1 LTO1 SLF1 DISP3 CFAP46 GET3 MAIP1 USF3 DOP1B METTL13 RIPOR2 SRD5A2 CEP83 CPLANE2 SLC68A1 PHF24 P3H3 ZNF595 CFAP43 POGLUT2 CIMAP2 TMEM94 DRC7 SLC49A4 SAXO1 CFAP45 ADGRL3 CFAP100 ZNF875 CGAS HRNR STX2 SPPL2B SEPTIN10 ADGRB2 RFLNA CFAP69 RGS7BP ZNF197 HEXD C3 CCDC9B PRR35 FLACC1 MICOS10-NBL1 FAM120A LINS1 PRMT9 CEP131 CCN5 NR2E3

Column: GPS3-39-e70062-s014.xlsx-all_burdened_genes-Supplemental_table_7_Protein_protein_interactions_between_significantly_burdened_genes_and_known_Alzheimer_s_disease-related_genes
Genes (30): PRAMEF17 KCNV2 TASOR2 GDPGP1 METTL13 HRNR ADGRL3 SPATA12 CEP131 SCRT2 PRICKLE2 ARHGAP18 ARFGEF3 ZNF197 CFAP43 CEP162 CDH23 ADGRF4 TMEM94 HEXD FAM120A DDX50 ELN TRIM72 PLB1 HEATR5A PXYLP1 MTCL1 ADGRV1 C3

Column: GPS3-39-e70062-s014.xlsx-all_burdened_genes-Unnamed_1
Genes (30): CEP162 TASOR2 CDH23 SCRT2 DDX50 MTCL1 GDPGP1 SPATA12 CFAP43 ARHGAP18 KCNV2 PRICKLE2 ADGRV1 PRAMEF17 HEXD ADGRL3 TRIM72 HEATR5A PXYLP1 CEP131 ELN PLB1 METTL13 ZNF660-ZNF197 HRNR ADGRF4 FAM120A ARFGEF3 C3 TMEM94

Column: GPS3-39-e70062-s014.xlsx-dementia-OFFICIAL_SYMBOL_A
Genes (18): SOD1 RIN3 KCNV2 GAPDH PRAMEF17 BCHE PRICKLE2 TRIM72 ELN PRNP PLB1 GSK3B APP C3 TFAM CELF1 CDK5 ESR1

Column: GPS3-39-e70062-s014.xlsx-dementia-OFFICIAL_SYMBOL_B
Genes (17): FAM120A ZNF655 PLB1 TF C3 CLU MPO MTHFR APP CEP131 TMEM94 PRICKLE2 NDUFAF7 GDPGP1 SPATA12 HRNR DDX50

Column: GPS3-39-e70062-s014.xlsx-AD-OFFICIAL_SYMBOL_A
Genes (9): PRAMEF17 CELF1 BCHE RIN3 PLB1 ABI3 ELN KCNV2 CDK5

Column: GPS3-39-e70062-s014.xlsx-AD-OFFICIAL_SYMBOL_B
Genes (9): MPO PLB1 FAM120A CLU SPATA12 MTHFR STX2 NDUFAF7 TMEM94

Column: GPS3-39-e70062-s020.xlsx-dementia_PPI-Unnamed_2
Genes (635): CHD4 FAM120A NES WASF1 METTL3 KIAA0753 ALYREF TARDBP STAU1 MAPKAPK2 CHD3 HEXD ANLN MEOX2 UBQLN2 SERPINB4 PPP2CA YTHDF3 HIF1A CSNK1E GRK5 PLEKHG4B CEP131 GATD3 CA8 SCOC POLR1C PNLIPRP1 SOD1 UBE2M PCBP1 BRCA1 PLEKHA4 ZNF263 TBCA FBXO6 RBM3 SLC17A2 URM1 NOL12 PRDM16 CTBP2 PYCARD IFI30 FCN1 CMTR1 PHB2 PHIP FBXO7 GOLGB1 DYRK1A CUL3 LIN28A HNRNPA1 NOP56 KIF23 IBTK ZNF232 HTN3 H3-4 SIGLEC5 YTHDF2 ZNF597 ZNF555 MAPRE1 GRWD1 PXYLP1 PTPN22 PSG8 CEP57 TRIM56 FBXW11 PRTN3 CDK15 HECW2 CPEB4 OASL RAB9A ESR2 ZFP36 YWHAE VCP CDC14A MED4 MCM2 BTK APEX1 CDK1 PASK RRP8 COQ2 TNIP2 TUBA1B FUBP3 RASSF2 PRC1 SCGB1D1 GGH DKKL1 KCNC1 ILF2 ELN CFHR3 AMOT INS ZNF785 KRAS RNF2 POT1 BARD1 CCDC183 SOAT1 INO80B TOR1AIP2 INSR STK40 KHDRBS2 VIPR1 TNFRSF13B RPS6KA1 TSSK1B BAG3 AGO2 SLC25A41 IGF1R SIAE NUCLEOLIN PATL1 DAZL FUS LGALS3BP CEP162 EFNB2 NTMT1 FANCD2 MRPL11 COPS5 TARBP2 LMBR1L KIF14 LTB4R2 SMC1A NEK4 DBN1 DEUP1 AURKAIP1 CEP104 USP14 LUC7L MOV10 CCDC14 DPF2 PLK4 MYO5C CEP63 MEPCE HNRNPL LMO1 SUZ12 PPP1R16B KCNJ2 BCHE CLEC2D RPL10 PRNP IQCB1 HEXIM1 TANK PPME1 NLGN3 ZNRD2 ANKS1A PYHIN1 TUBG1 PPP2R2C HDGF MED20 C3AR1 VDAC1 FOXN3 CEP192 PTEN PPP3CA AURKB FBL ABI2 APOBEC3D SNW1 XAGE1B COX5B OBSL1 C3 CEP135 TNS2 XRN1 PRKCB GDPD1 METTL14 RIOK1 AURKA PDE4DIP EGFR GSK3B EFTUD2 MAGEA10 TASOR2 DDX50 NDN CYLD MEX3B MRPS12 STYX RNF123 MYC LXN CFHR4 CDC14B SLMAP TRIM28 SIGLECL1 CPN1 CUL2 TAF15 CEP76 MMP26 HGS BPNT1 NR2C2 DCAF4 GRSF1 XRCC6 DDX31 TRIM32 CASP9 PHGDH SEC16A CFH TDRD3 CFTR SPACA1 CNOT9 PPM1B RPGRIP1 SNRPA CAPRIN1 FAS KRT31 NXF1 WDR77 PNKD EP300 FN1 EWSR1 NHLRC2 DYSF LATS1 KIF6 LGALS3 EED PRMT8 SH2D3C PDHA1 AUH USP25 GAPDH R3HDM2 MIB1 ZC3H18 SLAMF1 NPY2R PACC1 ZBTB1 SMARCB1 DCAF15 IGF2BP1 DISC1 CDKN3 RBMS1 PPP2CB DNASE2B ATL2 AHI1 SERPINA12 NTRK1 SIRT7 TCF12 GTF3C2 HLA-E SCGB1D4 GGPS1 BUD31 ZNF397 MYH9 MKI67 NINL TRIM25 PPP2R1A GSTK1 CIT PREX2 SRPK2 RNF31 PTPN1 SNX27 ZUP1 STAT3 SCAMP1 DYNLL1 OFD1 MID2 MED21 SIRT6 YAP1 POGZ SASS6 C1orf216 ATP5F1C ZNF223 EYA1 NGB ST6GAL1 NXPH2 ARHGEF10L FIBP HNRNPLL ZNF76 HEATR5A LTBR NEK6 DLK1 KIF11 CNTRL PLB1 SLAIN2 LRRCC1 PINX1 MARK2 SMARCC1 FXR2 NMI UBE2H CDH1 AIM2 FAM120C TRIM66 NFX1 ZFP36L2 TSFM DEPDC1B ZC3H7A ASCC1 XCL1 RPL28 NDEL1 MYO18A KCNV2 FOXQ1 MATR3 RNF214 SPACA4 METTL13 HAUS2 ST8SIA4 FOXS1 UBC YWHAZ PRAMEF17 RBM34 CEP120 HTR2C RAD21 LARP7 CALR3 PTCH1 WWP2 TMEM248 SNRNP70 ELAVL2 GPR35 SYNPO ASGR2 VHL BRD1 TRIM72 TP53 LYN PRICKLE2 RBM47 CGAS CCDC85B HNRNPU CEP250 LCA5 MRPL12 HNRNPH2 TPTE2 SMARCD1 S100A1 ANKRD44 SMG6 ANKRD28 NXF2 H1-5 ATG16L1 LATS2 PUM1 P4HA3 FGD2 HNRNPD SAMHD1 LYPD3 DDX3X KIF7 G3BP1 GPHA2 CDC5L FMR1 ARMC8 KRT17 CKS1B KIF1B CFI CEP128 PRKRA PTK2 SLC9D1 CCDC8 MED23 CHMP4B RNF11 C1QBP ARHGAP24 DKK3 DDX20 PSMD14 WTAP HDAC2 HSF2BP UBE2D3 SQSTM1 PTGER3 MRPL50 TRIM6 KCNF1 ECT2 CEP85 CPAP CUL7 SNIP1 FLRT1 NIN TUBB3 CCNG2 LDOC1 TNRC6B VPS52 TRIM26 CKMT2 SPRTN GAK ST7 ESR1 RIN3 CAVIN1 SCLT1 RC3H1 YTHDF1 IRS1 CEP290 TRIM14 ARHGAP36 SYNCRIP SEC61B TFAM MTDH PIK3R3 ZSCAN20 LSM14A PRKACA ZC3HAV1 ZNF746 PCM1 ELAVL1 ARFGEF3 OBI1 SYBU RECQL4 CREB5 CCDC136 CNDP2 HSPB1 CLK1 SAMD12 SPDL1 RNF41 MTRFR KCNB1 RPS6 RAB5A BMI1 GDPGP1 FOXA1 RBMX CTDP1 FRS3 UBE2I POC5 RAD18 HELLS CDX1 CAPN6 DUSP14 CAPZA2 CUL9 FXR1 SRRM2 KIF20A CDK2 KCTD9 IFNE LRRC59 SLC25A46 EZH2 MAD2L2 SOX2 MC4R CSN1S1 YEATS4 AGRN TRIM23 IFI16 LPAR4 KLK5 SENP2 MYO1C SPP1 HOOK3 CD96 ZSCAN32 PRSS37 FBF1 CENPE L3MBTL1 C8orf82 TNFRSF10A FLNA HMGB1 PARK7 MYO6 PPP2R3C PPP1CA PPP1R21 SSX2IP HSPD1 MDM2 VSIG4 MARK4 TEX264 THBS3 YWHAB VIRMA GSPT2 APP FBXL17 TNFSF13B FOXK2 PRKAR2B ZNF197 MKRN2 H2AC4 YPEL3 MCOLN3 CEP170 IPPK PCNT SAV1 SAMD4B NPM1 SEC13 SCARB2 CDK5 PDLIM7 RC3H2 CEP152 ERH MNDA ATP1B3 LPAR1 BIRC3 CSDE1 TBC1D22A MRRF MARK3 AGR2 CEP43 IRF2 CELF1 KMT2E CAND1 IGF2BP2 SPATA12 CHMP4C SPICE1 NEDD1 PABPC1 LZTS2 PRKAB2 CC2D2A FAF1 CUL4B RPGRIP1L ARAF BRD7 ZNF483 CDH23 RBM42 UBAP2L MRPL58 CEP89 HOXA1 PPP2R2B MPHOSPH8 PDGFB ZNF200 MLH1 NCAPH2 DDX19B MTCL1 MAPK6 H4C1 ODF2 PHPT1 UBE2C EGLN3 LOX

Column: GPS3-39-e70062-s020.xlsx-dementia_PPI-Unnamed_3
Genes (302): CSNK1E ZCCHC3 IPO7 AIRIM CAMSAP2 ARMC7 ANKMY2 FBN2 TARBP2 MTCL1 ERC1 ADGRF4 KCNV2 UNC45A METTL13 ADGRV1 DEFA1B MAP7D2 PYCR2 C5 KRAS PYCR1 DCN ATRIP BUB3 MYH9 GPATCH1 DNAJC8 GDPGP1 WDR47 SMG7 IPO5 KIF14 ANKRD28 SKIC3 FBF1 EEF1D HAUS7 AMZ2 MIB1 PLB1 PALLD CCDC66 LONRF1 UBA2 KRTAP10-8 CDH23 TTK TBC1D31 KDM1A IFT74 PFKL RC3H1 UBE2H PSD CCDC138 HEATR5A DDX21 MTREX NDUFAF7 ZNF197 CFAP43 UBE2N CEP97 CSGALNACT2 ARHGAP18 GOPC TRAF2 MED4 RILPL2 RC3H2 USHBP1 ADCY9 ATG16L1 BCAP29 TXLNA FAM120A CARD9 HDDC3 KLHL40 ZNF655 LUZP1 HRNR CFP HEXD APP ADGRL3 TF RPF2 COX5B CSDE1 GNPTAB PHB2 ATXN2 HAUS5 PRKCA RPGRIP1L PRKACA CEP120 TOP3B TXLNG CAMSAP1 MAGEH1 NME7 PRRC2B PCM1 IGF2BP2 SEC16A HSPD1 GRSF1 PPP1CA ABI1 EIF4ENIF1 WRAP73 KRTAP26-1 HAUS8 IRS1 MKRN3 GPRASP3 PRKAR1B PNMA1 TSEN15 PFKP PRICKLE2 PRMT8 CFH CKAP2 HAUS4 DDX6 CCDC47 PTH HSF2BP MOV10 NEURL4 YEATS2 CIDEC CEP131 USH1C RPA2 DCAF1 SCO2 RPA1 SYNCRIP PABPC4 SPICE1 CCDC33 USP9X CPVL CFHR5 CEP290 ITGAX NEDD1 KIAA1671 CCT6B G3BP2 NYNRIN HAUS3 OFD1 ELN PTPN2 SPNS1 ATXN10 SSX2IP TRIM72 HAUS1 TNPO2 TGM2 FUBP3 DR1 PIBF1 TRIM42 YWHAH BSPRY MPHOSPH9 FURIN IQCB1 MZT1 C3 CYLD AIP IFI30 CCNB1 C2CD3 TRIM73 TMEM94 PCNT FBLN1 GTF2H3 STRAP CEP104 HERC2 ELAVL1 PGK1 MTHFR BGN CCP110 PKN2 SPATA2 TP53BP2 CC2D1A ADPRS SPTAN1 ARFGEF3 CAMSAP3 CFB RPS2 CYFIP1 NEK6 TDRD3 CEP20 FBLN2 NUP210 DDX3X DNAJA3 NXN PIH1D2 THAP1 PRKRA NCKAP1 CEP135 CLU CTNNA3 NUP62 DDX50 HSPA8 ALG13 PABPC1 BBS4 MDFI NHERF2 CEP170 PIK3R3 CSPP1 SPATA24 TASOR2 NTAQ1 SPATA12 CEP162 NAP1L4 RFC5 PRAMEF10 LONP1 FBN1 EFEMP2 WDR83 SSBP1 SERTAD3 KIAA0753 CCDC61 TOP3A GPSM1 HAUS6 PLEKHG1 LHPP PLEKHF2 TCHP TRIM27 GDPD2 TUT4 NID2 SSR3 GOLGA6L9 MARK2 CKAP5 C7orf25 PXYLP1 MPO MAP7D1 CFAP206 PACRGL ITGB2 TTF2 GLRX3 AGO2 RBMS1 HAUS2 MAP7D3 VSIG4 CEP72 CCT2 C11orf68 TRIM28 CPEB4 CAV3 KIFC3 UPF1 LRRC49 MORN3 GNB2 PLK1 PTK2 CUL2 PIN4 PPIA CEP89 IGF2BP1 PRMT1 CAVIN1 KCTD8 SMARCC1 CEP55 RPA3

Column: GPS3-39-e70062-s020.xlsx-AD_PPI-OFFICIAL_SYMBOL_A
Genes (254): FBXL17 PHIP P4HA3 SRPK2 APOBEC3D SSX2IP RNF41 STX1B STAU1 SMARCC1 ZC3H7A DYSF OASL BET1 YTHDF1 YAP1 RNF2 ATG16L1 LOX PABPC1 ATL2 PCBP1 HNRNPA1 STX7 SPATA12 ELN MTCL1 TARDBP PASK SEC16A FUBP3 HEATR5A ABI3 HOOK3 MNDA DPF2 ZNF223 CAPRIN1 CUL7 STX2 DDX3X HTR2C HELLS HNRNPH2 ZBTB1 CUL3 SYTL4 CSDE1 WDR77 ENO1 LSM14A RAD18 MC4R SPACA4 PUM1 BRCA1 SPRTN BMI1 DISC1 ZNF555 PLEKHG4B PPM1B CYLD PRTN3 ZNF785 UBAP2L SAMD4B S100A1 RNF4 PRDM16 CLK1 R3HDM2 CIT G3BP1 SEC13 BUD31 MARK3 ANKRD44 CREB5 VAMP8 CDC23 SNAP23 FIBP MATR3 GGPS1 CDH1 UBE2I VCP POGZ CDK5 DLK1 RBMS1 TDRD3 SYNCRIP NLGN3 HECW2 YTHDF2 TNFRSF10A KCNV2 CTSA FOXK2 YWHAE VIRMA CEP250 DAZL LTB4R2 KIF23 YTHDF3 CDC5L PREX2 HSF2BP LYPD3 RIN3 RBMX TRIM66 PPP2R1A STX4 STXBP1 TUBB3 ZC3HAV1 NGB CPEB4 MOV10 FBL ZNF746 NXF1 AURKB KRAS ANKS1A TP53 STX1A SCOC MARK2 RECQL4 GRSF1 NEDD1 SIRT7 KIF14 HSPD1 GPR35 ELAVL1 EFTUD2 CFTR TRIM56 NR2C2 LARP7 SAMHD1 PLB1 PIK3R3 STK40 CELF1 SLC18A1 FAM120C HGS VAMP2 RBM42 PSMD14 TNS2 HNRNPU RNF123 DYNLL1 PYHIN1 MARK4 BCHE PRC1 PPP2R2C PPP2R2B LGALS3BP CHD3 INS LGALS3 ZNRD2 NTRK1 KCNB1 UBQLN2 MYC EGLN3 TRIM25 PLEKHA4 RAB5A GRK5 STXBP3 ZNF263 ECT2 EZH2 PRMT8 HOXA1 MEX3B CMTR1 MAD2L2 MKRN2 SNAP29 CGAS MRPL50 RBM47 ALYREF DUSP14 MEOX2 FRS3 PTCH1 SLC17A2 VAMP3 NDEL1 FCN1 PTGER3 ELAVL2 MTDH MCOLN3 KIF1B SOX2 ATP1B3 FGD2 KCNF1 CAND1 AGO2 KCNC1 FAM120A TUBA1B CKMT2 FXR1 RC3H2 PXYLP1 VTI1B CSN1S1 AMOT TNFSF13B AGR2 RBM3 IFI30 FOXQ1 KIF6 HNRNPD SNRNP70 TNIP2 ZFP36 WWP2 FMR1 RC3H1 H3-4 MAGEA10 FBXW11 CAPZA2 CDX1 FUS TOR1AIP2 HNRNPL GSPT2 EFNB2 ILF2 TAF15 MYO6 IGF2BP2 IGF2BP1 PRAMEF17

Column: GPS3-39-e70062-s020.xlsx-AD_PPI-OFFICIAL_SYMBOL_B
Genes (136): STX2 DEFA1B DDX6 VAMP3 TOP3B HEATR5A SNAP25 CCT2 STX3 PPIA ATXN2 SEC16A RC3H2 PLN STX12 ZCCHC12 PRRC2B TUT4 AIP NUP62 HSPA8 TMEM94 MARK2 CERT1 RPS2 SYT1 STX8 ZFPL1 FUBP3 BGN NAPB IGF2BP2 NINJ2 PLPP4 STXBP5L MRPL11 VAMP2 SEC22B SMG7 MTCL1 TDRD3 NYNRIN CLU ZCCHC3 MAGEH1 ADCY9 EBAG9 FBN1 RTP2 IGF2BP1 AGO2 VAMP8 DDX3X UPF1 CPEB4 CYBC1 G3BP2 STRAP RBMS1 ELAVL1 CSDE1 PCGF2 NAP1L4 NDUFAF7 BLOC1S2 KCNV2 PABPC1 GNB2 DCN VAMP5 STX16 TNPO2 PABPC4 FURIN RMDN3 C11orf68 AMZ2 ALG13 CLTC CIDEC VAPB ANKRD46 GET1 MPO ATG16L1 GIMAP5 SYNCRIP SERP1 GNPTAB FBLN2 GRSF1 FAM120A AARD GTF2H3 CFAP43 ZNF785 TSEN15 SEC22A PLB1 ENTPD3 NID2 FGA FBN2 WDR47 PXYLP1 MOV10 CD53 MTG1 SPNS1 PRAMEF10 HSPD1 ANKRD28 KRTAP26-1 SPATA12 SNAP23 APOL2 FBLN1 STX6 STXBP3 ADGRF4 MTHFR CSGALNACT2 CUL2 SSR3 STX5 TSPAN8 ELN CCT6B TMEM120A MIP TMEM120B IFI30 RC3H1 NTAQ1 ARHGAP18 EIF4ENIF1
